Paper: PMC8151660
Source: Rummagene, which extracts columns of genes from supplementary tables. Genes are given as human symbols even where the study used another organism, and not in the table's order.

Column: animals-11-01334.nxml--Protein
Caption: expression and only 13 were different (p < 0.05) with respect to the control (**Table 4**)  Protein expression variation (up- or down-regulated, arrows) with significant differences (p < 0.05) compared to the control (Control-T1: 100% essential amino acids)T32% EAA 24 h RLDHAMDH2MAT2ASMSGLSASS1ASNSCADGOT2ACY1ALDH7A1ADH5CTH
Genes (14): GLS, CAD, ASS1, SMS, ASNS, LDHA, ADH5, ALDH7A1, ACY1, SLC25A5, GOT2, MDH2, MAT2A, CTH
